Gene lists read by software from the paper's tables and supplementary files (Rummagene). Names were converted to human gene symbols, whatever the organism studied; row order is not kept.

Genes (30): ACTN2, CASQ2, COL2A1, CORIN, CSRP3, DES, HAND1, HRC, HSPB7, ID2, IRS1, IRX4, ISL1, LEF1, MB, MDK, MYH11, MYH7, MYL2, MYOM1, MYOM2, NKX2-5, PLN, RBM20, S100A1, TBX2, TCAP, TNNI3, TNNI3K, TRIM63
Column: main.nxml--Symbol
Caption: in vivo reference appears to be rather limited (red colored genes in Fig. 3, **Table 2**)  Selected genes enriched in early hPSC-CMs, late hPSC-CMs, and human heart. P values for differential gene expression are below 0.01 in all casesGenes upregulated in early hPSC-CMsNKX2-5IRX4TBX2COL2A1ISL1HAND1ID2LEF1IRS1MDKGenes upregulated in late hPSC-CMs and human heartMYH7MYL2TNNI3KHSPB7PLNCSRP3ACTN2RBM20TRIM63CORINGenes upregulated in human heartCASQ2MBMYOM2TCAPMYH11TNNI3S100A1DESHRCMYOM1

Paper: PMC4535944
